Paper: PMC5427175
Source: Rummagene, which extracts columns of genes from supplementary tables. Genes are given as human symbols even where the study used another organism, and not in the table's order.

Column: NIHMS72140-supplement-Supplementary_table_2.xlsx-2_WES_mosaic-GENE
Caption: which 28 were predicted to have a damaging or disruptive effect on gene function (**Supplementary Table 2**)
Genes (236): RAI1, CDH15, NLRP6, PLEKHG2, PLCE1, MFGE8, POU1F1, EIF4G3, TTC21A, COL6A6, PARP12, JAKMIP2, POU2F1, ALX1, MED12, ATP7B, FOXO4, ZFYVE28, MYO7B, SHANK2, NEMP2, IRAG2, UTP25, REV3L, SACK1A, LTF, FBXL2, SLC9A9, PDYN, LGALS3, SYCE3, COL1A1, ACACA, HIGD1B, PSD, SPEN, VWF, CDH24, STAB1, PLEKHO2, QRICH2, OR7E24, BPIFB3, PPWD1, SNED1, CLSTN1, RTKN2, LRFN1, MYCBP2, ST3GAL5, TLCD1, AKNA, RRP9, ST8SIA5, NOX4, HECTD3, CSF1R, UNC5C, ITIH1, TSHZ1, FAM171B, REXO1, SFTPC, FLT1, LCAT, LRRK2, NCOA2, PLXNA2, MADD, EFR3B, TCIRG1, GHRH, IRAG1, DMD, CAMK1G, F5, MYO1A, YBX3, TLN1, GLIPR1L2, MYOM2, PHF8, UGT1A10, TRPM5, CEP95, MTCL1, CHRNA4, CELSR2, SUCLA2, WFS1, MYO18A, TOP6BL, NPR2, TRPM2, CECR2, IFI44, ADARB2, SYPL2, CRIP2, PRDM5, ARAP3, KHDRBS1, LZTS2, CDH23, AFG1L, CHD3, WDR93, ZBTB21, DLG5, ZFHX3, SFSWAP, DNAH8, RAG2, LRCH1, PPP1R3C, PLCXD2, PTPRU, GPR33, SGSM2, HSPG2, NKTR, SMARCAD1, SLC36A2, TSC22D1, MACF1, PRG2, NR2C1, PLEKHG1, DNMT1, ROBO3, FBN3, PLXNA1, ABCC8, AGPAT1, GOLGA1, VPS13D, RUVBL1, RASGRF1, FBH1, BEND3, DUSP16, SPOCD1, PDE6A, MAN2B1, SLC25A44, EDEM2, UBE3A, LAMA4, THTPA, DOT1L, ARHGEF6, TMEM109, PARL, CYP24A1, TLN2, HMCN2, UNC80, CPO, CFAP43, PTPN23, CEACAM16, CCDC61, SDF4, MTG1, DLL1, DNAI2, PEG10, NRDC, IL16, ARHGEF38, TRMT6, CSF3R, TRIM41, NRXN3, CLEC1B, GATAD2A, SLC9B2, KIFC3, DAGLB, TMBIM4, CDH13, FAT3, SLC14A2, RAPGEF1, TTN, COL2A1, STIM2, MTRF1, PFKM, TUBB3, NCLN, TP53, RAB26, MCF2L2, ACO1, PEG3, TESPA1, KRTAP13-3, ABCA1, CACNA1F, PHB1, DRD2, HID1, NIM1K, IQCK, BLM, LCP2, SCN2A, AMDHD1, PCDHAC1, USP50, AKAP13, PRRC2A, FTSJ3, SLC22A9, PRPF8, IQCE, SSC5D, PRXL2A, NAPA, NKRF, TBC1D25, CDK7, NFATC1, APEH, EYS, C19orf67, JMJD1C, DOCK7, CCDC90B, TAPBP, SLC35D3, ICAM3, SAMD9, GRIN3A, RIPOR2

Column: NIHMS72140-supplement-Supplementary_table_2.xlsx-3_WES_mosaic_damaging-GENE
Caption: which 28 were predicted to have a damaging or disruptive effect on gene function (**Supplementary Table 2**)
Genes (23): AMDHD1, EDEM2, GOLGA1, EIF4G3, COL2A1, MTCL1, MYO18A, DRD2, IQCE, SACK1A, TP53, LGALS3, CSF1R, MYO7B, BLM, IRAG1, THTPA, ALX1, PPP1R3C, SMARCAD1, RRP9, SLC9B2, SGSM2
